Gene lists read by software from the paper's tables and supplementary files (Rummagene). Names were converted to human gene symbols, whatever the organism studied; row order is not kept.

Genes (475): ABCC9 ACOX2 ADGRG1 ADGRV1 ADI1 ADRA1B ADRA2C ADRB3 AFAP1L2 AGPAT2 AGTR1 AIFM2 AKAP9 AKR1C2 AKR1D1 AKT1 AKT2 AKT3 ALAS1 ALB ALDH3A2 ALDH9A1 ALOX12 ALOX15B AMIGO1 ANAPC10 ANAPC2 ANGPTL3 ANKRD7 ANOS1 ANXA4 ANXA5 AOAH AOX1 AP1M2 AP3D1 AP3M1 APCS APH1A APLP1 APOA1 APOA2 APOA4 APOA5 APOBEC3F APOBEC3G APOE APOL2 APP APPBP2 APPL2 ARAP1 ARAP3 ARF6 ARFGEF1 ARHGAP4 ARHGDIA ARHGDIG ARID4A ARID5A ARID5B ARPP19 ASF1A ASH1L ATF4 ATF6 ATG4C ATG7 ATP1A4 ATP5IF1 ATP6V0A4 AVP AZU1 B3GALT5 B3GALT6 B4GALNT2 B4GALT7 BARD1 BATF3 BAX BCKDHA BCKDK BCL10 BCL2L1 BCL2L10 BCL3 BCS1L BDKRB1 BECN1 BEST1 BLNK BMP2 BMPR1A BMPR1B BRCA1 BRCA2 BRCC3 BRD2 BRSK1 BST1 BST2 BTD BTG1 BTK BUB1 C3AR1 C5AR1 C9 CACNA1D CAMKK2 CANX CAPG CARD14 CARTPT CASP8 CBLC CC2D1A CCDC88A CCKBR CCL13 CCL19 CCL2 CCL24 CCL5 CCM2 CCNH CCR3 CD47 CD80 CD81 CD9 CDA CDC23 CDC25C CDC42EP1 CDH13 CDH23 CDK11B CDK2AP1 CDK5R2 CDKN2A CDKN2B CDKN2D CDO1 CECR2 CEP57 CFHR1 CHFR CHIA CHMP1A CHRNA10 CHRNA7 CHST9 CIDEA CLDN6 CLEC3A CLN5 CLN6 CLN8 CNBP COG7 COPE COX10 COX17 CRKL CSNK1D CTCF CTNS CUL5 CWC15 CX3CL1 CXCL10 CXCL12 CXCR2 CXXC5 CYFIP1 CYP39A1 DAZL DBF4 DDX11 DGUOK DHCR24 DLC1 DNAJA3 DRAP1 DUOX1 DUSP16 DUSP9 DYNC1I1 ECD ECPAS EDA EDN2 EDNRB EEF1D EGFL7 EIF2AK1 EIF2B2 EIF2B4 EIF3C EIF3I EIF5A ELAVL4 ELF4 EMCN ERAP1 ERCC6 ETS1 F2 F2R F2RL3 F5 F8 F9 FAF1 FARP2 FASTK FBXO7 FEN1 FEZ2 FGD6 FHIT FLNA FOXH1 FOXO3 FOXP3 FPR1 FYN GCSH GDF15 GEMIN2 GEMIN8 GFI1 GHRH GHRL GHSR GLI1 GLI2 GLMN GLRX2 GLUD1 GML GNAS GOLGA5 GPX3 GPX4 GRM4 GSN GTPBP4 GUCA2B HACD3 HACL1 HAO2 HDAC4 HELLS HPGD HS3ST6 HSD11B2 HTATSF1 HUS1 ICOSLG ID3 IDO1 IFNL1 IFT57 IGFBP3 IKBKG IL12A IL17F IL20 IL27 IL3 IL31RA IL6 IL7 INHA INHBA INSR IRX4 ITGA3 KATNB1 KCNA4 KCND3 KL KPNA1 KPNA3 KPNA4 KPNA5 KRT1 LAMB1 LARGE1 LAT LAT2 LATS2 LCAT LCK LGALS12 LIG3 LIMA1 LSR LST1 LYN M6PR MACROH2A2 MAP3K10 MAP3K12 MAP3K20 MAP3K7 MAPK15 MAPK8 MAPT MAZ ME3 MED17 MED24 MGAT4B MID1IP1 MLH1 MOAP1 MRPL12 MT3 MTHFD2 MYF5 MYH6 MYH9 MYO1E MYOZ1 NAP1L3 NCK1 NCOA4 NDST1 NDUFA13 NLK NLRP3 NME1 NMI NMUR2 NOD2 NOS2 NOTCH2 NPM1 NPY NR0B1 NRXN1 NUAK2 NUBP1 NUP214 NUSAP1 OAZ1 OCA2 OSM P4HB PAIP2 PARD6B PCDHB10 PCDHB4 PCMT1 PCNP PDK4 PDSS2 PEMT PER1 PFKM PI4KA PIGA PIGC PIGH PIGO PIGS PITPNM1 PLPP1 PPARGC1A PPEF1 PPM1D PPT1 PRKCG PRKCQ PRMT7 PRMT8 PTCH1 PTGS2 PTPRC PYCARD PYGM RABEP1 RAD1 RAD50 RASA1 RASGRP4 RCC1 RELA RGS20 RHOB RINT1 RND1 RPS19 RPS6KA5 RUNX1 RYR3 S100A7 SART1 SCN11A SCRN1 SCUBE3 SDAD1 SF3A2 SFTPD SGMS2 SIRPG SIRT4 SLA2 SLC16A8 SLC17A4 SLC1A5 SLC23A2 SLC26A3 SLC38A3 SLC4A11 SLC5A1 SLC5A7 SLC8A1 SLIT1 SMARCC1 SMG5 SOCS1 SPN SPO11 SREBF1 SRGN SRSF6 ST3GAL6 STX12 SUMO1 TAF3 TARBP2 TAS2R16 TAS2R43 TBX6 TGFB1 TGFBI THRAP3 TINAGL1 TIPIN TLE5 TLR1 TNIP1 TNK2 TNNT1 TOMM34 TONSL TOP2A TP53 TPD52L1 TRAK1 TRIAP1 TRPC3 TSC1 TSPYL2 TTN TYMS TYR UBB UBE2N UBE2V1 UGT2A1 UQCRC2 VANGL2 VCAN WARS1 WASF1 YBX3 YKT6 ZBTB16 ZNF345 ZW10
Column: pone.0123047.s004.xlsx-Table_S3_C5_BP_trt_5_-_trt_0-Unnamed_27
Caption: Romer Biological Process gene set analysis comparing 5 mg/kg morphine (trt5) to control (trt0).(XLSX)  Click here for additional data file

Genes (442): ABCD2 ACOX3 ADGRB1 ADIPOR1 ADRA1D ADRB1 AFAP1L2 AFF2 AGGF1 AIFM3 AKAP12 AKR1C1 AKR1C3 AKT1 AKT3 AKTIP ALAS2 ALK ALOX12 ALOX15B AMBP AMPH ANAPC2 ANG ANGPTL4 ANXA5 AOC3 AP2S1 AP3M1 AP3S2 APAF1 APCS APH1B APLN APOA2 APOA4 APOBEC3G APOC2 APOE APPBP2 APTX ARCN1 AREG ARF6 ARFGEF2 ARHGAP35 ARHGDIB ARHGEF10L ARID5A ARID5B ARNT2 ARPP19 ASH2L ASMT ASNS ATF7IP ATG4D ATOX1 ATP2C1 ATP6V1B1 ATXN2 AURKAIP1 AVPR1A B3GALT6 B3GNT5 B3GNT8 B4GALT7 BABAM2 BAK1 BAX BCAR1 BCKDHB BCL10 BCL2 BCL6 BDH2 BDKRB1 BDKRB2 BFAR BIRC2 BIRC5 BMPR1B BPTF BPY2 BRCA2 BRSK1 BST2 BTG2 BTG3 BTK BUB1B BUD31 C2 C5AR1 CACNA1A CACNA2D1 CAMP CAPZA1 CARD14 CARD8 CASP8AP2 CCDC88A CCL15 CCL22 CCL25 CCL8 CCNA1 CCND1 CCNH CCR1 CD1D CD27 CD3E CD81 CD84 CD86 CDC25B CDC27 CDC42EP2 CDC45 CDH13 CDK4 CDK5R1 CDK5RAP1 CDK7 CDKN1A CDKN2A CDKN2AIP CDKN2C CDKN3 CDS1 CHIT1 CHRM1 CHRM2 CHRNA1 CHRNA4 CIAO3 CIDEA CIRSR CLDN7 CLEC3B CLN8 CNBP CNMD CNTN4 COG2 COPG2 COX15 CPA2 CRIPTO CRTAM CSN2 CSNK1E CXCL8 CXCR2 CXCR4 CYP11A1 DARS1 DBR1 DCBLD2 DCDC2 DDB1 DDB2 DDX25 DFFB DNAJB2 DOLPP1 DPYSL5 DSP DUOX2 DUSP2 DYRK1B E2F1 ECM1 EDA2R EDEM1 EFNB3 EGF EGFR EGR3 EIF2AK3 EIF2B3 EIF2B5 EIF3D EIF3J EIF4G2 EMCN ENO1 ENTPD4 EPGN ERCC8 EXT1 F2 F2R F5 F7 F9 FABP2 FADD FAF1 FEZ1 FIGNL1 FOXO1 FOXO3 FOXO4 FOXP3 FYN FYRD1 FZR1 GATA2 GDF5 GDNF GEMIN2 GEMIN5 GFI1 GGCX GHRHR GHRL GHSR GLDC GLI2 GLIS1 GLMN GLYAT GOSR1 GOT1 GPAT4 GPX1 GSN GSS GTPBP4 HADHB HCLS1 HDAC5 HESX1 HMGA1 HNRNPC HSD17B11 HTATSF1 ID1 IFI16 IFNL1 IFT88 IGFBP3 IKBKB IL11 IL12A IL12B IL17F IL3 IL31RA IL4 IL5 IL9 IMPA1 INHBA INHBB INS INSL4 IRAK1 ITGA7 KCNA5 KCNE1 KCNH1 KCNIP2 KL KNTC1 KPNA2 KPNA4 KPNA5 KPNA6 LAMTOR5 LATS1 LAX1 LCAT LCK LDLR LRRC4C LTF MALT1 MAP3K11 MAP3K13 MAP3K5 MAPRE1 MBL2 MBNL1 MC1R MC4R MED1 MED23 MED26 MEX3B MKKS MOAP1 MOGS MRC1 MRE11 MSH2 MSTO1 MTCH1 MYF6 MYH7 MYO6 NAP1L4 NCK2 NDUFS1 NEDD8 NFAM1 NFE2L1 NLRP12 NOD2 NOTCH1 NOTCH4 NPFFR2 NPW NR0B1 NR5A1 NRL NRXN3 NUAK2 NUDT4 NUMA1 NUP205 NUP42 NUSAP1 OGT OPHN1 P2RY11 PACSIN3 PAH PAICS PAIP2B PAM PCBP4 PCDHB11 PCDHB5 PER2 PFKFB1 PGD PGLYRP1 PGS1 PI4KB PIAS1 PICK1 PIGB PIGF PIGK PIGS PIGT PLCE1 PLG PPEF2 PPM1G PPOX PRDX3 PRG3 PRKCG PRKD3 PRMT8 PYCARD PYDC1 RAB3A RABIF RAD17 RAD51 RBM14 REN RGS3 RHO RIPPLY1 RNF11 RNH1 ROBO1 SART1 SEMA3C SF3A3 SFTPD SGPL1 SHC1 SHROOM1 SHROOM2 SIGIRR SIK1 SIRPG SIRT5 SLA2 SLC11A2 SLC1A1 SLC1A6 SLC26A4 SLC28A1 SLC34A3 SLC3A1 SLC6A4 SLIT2 SLN SMAD3 SMARCC2 SMG6 SOCS5 SOD1 SORBS1 SPACA3 SRSF9 STAG3 STOM TAS2R43 TAS2R5 TCF15 THRAP3 THY1 TLR3 TLR6 TLR8 TMSB4Y TNFSF13 TNFSF14 TOM1 TOP2A TP53 TPD52L1 TPM1 TRAF7 TRAT1 TRIAP1 TSC1 TSPYL2 TTK UAP1 UBE2V2 UBR5 UCN2 UNC119 UPF1 UQCRH WASF3 WNT1 XAB2 YARS1 ZNF675 ZNF76 ZP2
Column: pone.0123047.s004.xlsx-Table_S3_C5_BP_trt_5_-_trt_0-Unnamed_28
Caption: Romer Biological Process gene set analysis comparing 5 mg/kg morphine (trt5) to control (trt0).(XLSX)  Click here for additional data file

Genes (438): ABCD3 ACP6 ADIPOR2 ADRA2A ADRB2 AGGF1 AGO1 AGPS AHSG AKR1D1 AKT1 AKTIP ALAD ALB ALDH18A1 ALDH7A1 ALG1 ALOX12B ALOX15B ALS2 AMBP AMIGO1 AMIGO2 ANAPC4 ANGPTL3 AOX1 AP3S2 APAF1 APBA1 API5 APOA5 APOBEC3F APPBP2 AQP4 AQP9 ARAP1 ARCN1 ARFGAP3 ARFIP1 ARFIP2 ARHGAP27 ARHGAP35 ARHGDIG ARHGEF1 ARHGEF10L ARHGEF11 ARID5B ARNT2 ART1 ATF4 ATG7 ATM ATP1A1 ATP5IF1 ATP6AP2 ATP6V1B1 ATXN3 AZU1 B3GAT1 B4GALNT2 BAAT BACE1 BAP1 BARD1 BAX BCKDK BCL10 BCL2 BCL2A1 BCOR BCR BCS1L BDKRB2 BIRC3 BLM BLZF1 BMAL1 BMX BNIP3 BRAP BRCA1 BRSK1 BTG2 BTG3 BTG4 BUB1 BUD31 BYSL C1QBP C3AR1 C5 C5AR1 CACNA1A CACNA1C CACNA1D CACNB3 CALML5 CALR CAPZA2 CARTPT CASP9 CCDC88A CCDC88C CCL16 CCL26 CCL4 CCNA1 CCND2 CCR2 CCT6B CD1D CD24 CD40 CD93 CDC123 CDC25C CDC42 CDC42EP2 CDC42EP4 CDC6 CDCA5 CDK5RAP3 CDK6 CDK7 CDKN1B CDKN2C CDKN2D CDX1 CEBPG CFL1 CHEK1 CHM CHMP1A CHRM5 CHRNA10 CHRNA5 CHRNA7 CHST1 CIDEA CITED2 CKLF CLDN8 CMKLR1 CNTN6 COL4A3 COMMD7 COPZ1 CPOX CRTAM CSGALNACT1 CXCL8 CYCS CYP11A1 CYP11B2 DAXX DCT DDB1 DDX17 DERL2 DGKE DHPS DKC1 DNAJB4 DNAJB6 DPM1 DTX1 DUOX2 DUSP22 E2F6 EBI3 ECT2 EDA EDF1 EGF EGFR EHF EIF2AK4 EIF2B4 EIF3E EIF4A2 EMD EMP1 ENOX2 EPGN ERAP1 ERCC2 ERH ERN1 ERN2 F2R F2RL3 F7 F8 FADD FASLG FCMR FECH FEZ2 FLI1 FLNA FOXO3 GALR1 GCK GCLC GDF9 GEMIN5 GEMIN6 GHRL GIPR GLIS3 GLMN GLUD1 GMNN GNA12 GNG3 GOSR2 GOT2 GPX1 GRK1 GRM8 GSK3B GSPT1 GSTM3 GTPBP4 HAO1 HCFC2 HCLS1 HDAC4 HDAC6 HELLS HFE HGS HNRNPF HOOK3 HSD17B14 HSD17B6 HTATIP2 HUWE1 ICOSLG ID2 IFNL1 IGFBP3 IL12B IL18 IL20 IL3 IL31RA IL4 IL5 IL6 ING4 INHA INHBB IP6K1 IPCEF1 ITCH ITGB1BP1 ITLN1 JMY KAT6A KCNA6 KCNE2 KCNJ1 KLF10 KLK8 KPNA5 KPNA6 KPNB1 KRT19 LCK LHX6 LIMA1 LIPE LPCAT1 LST1 LTBP2 LY86 MAD2L1 MADD MALT1 MAP3K12 MAP3K2 MAP3K20 MAP3K7 MAPT MBIP MC4R MDFI MED12 MED24 MED27 MGP MOAP1 MOB1B MPDU1 MRE11 MSH3 MSH4 MSR1 MTERF1 MYBPC3 MYH11 MYO6 MYO9B NCAPH NCR1 NDST1 NDUFA13 NDUFS4 NF1 NFAM1 NHEJ1 NLRC4 NPC1L1 NPHP3 NPLOC4 NPM1 NPY NR2E3 NR5A1 NRP1 NSDHL NTNG1 OGT OTUD7B P4HB PAFAH1B1 PAIP2 PCDHB13 PCDHB6 PCNT PCSK9 PEX13 PFKL PGLS PGLYRP2 PI4K2A PIGA PIGC PIGG PIGO PIGT PIGU PLOD1 PML POLD1 POLR1G PPM1B PPM1M PPOX PRG3 PRKCQ PRMT1 PROC PRPS1 PTEN PTGDS PTPRC PYDC1 RAC1 RAD51B RAD9A RBM14 RELA RENBP RGS4 RIMS1 RIPPLY2 RNF11 RNF139 ROBO2 RP1 RPS6KA5 RUNX1 RYR2 SCIN SFSWAP SHC3 SHROOM2 SLC1A2 SLC22A3 SLC28A2 SLC30A5 SLC34A1 SLC3A2 SLC4A11 SLC5A7 SLC67A1 SMAD3 SMARCA5 SMARCD1 SMG7 SMPD2 SNAP23 SNAP29 SNAPIN SOCS1 SOCS5 SOD2 SPACA3 SPI1 SPN SPON2 STIM1 STRADA SYCP1 SYNE1 SYT1 TCF21 TENT4A TGFB1 THY1 TLR4 TMSB4Y TNFRSF1A TNK2 TONSL TPD52 TPD52L1 TRNT1 TRPC3 TSPO TXNL4A UBP1 UBR3 UBR5 UMPS UPF2 VCP VPS4B WASF1 WRNIP1 XPC YJU2B YRDC YWHAH ZNF675 ZW10
Column: pone.0123047.s004.xlsx-Table_S3_C5_BP_trt_5_-_trt_0-Unnamed_29
Caption: Romer Biological Process gene set analysis comparing 5 mg/kg morphine (trt5) to control (trt0).(XLSX)  Click here for additional data file

Genes (410): ABCD4 ADIPOR1 ADRA2B ADRB3 AGPAT1 AGRN AHSG AIFM1 AKR1B10 AKT1S1 ALAS1 ALDH1L1 ALDH9A1 ALG1 ALG12 ALKBH1 ALPK3 AMIGO1 AMIGO2 ANAPC5 ANG ANGPTL4 APBA1 APC APCS API5 APOA1 APOBEC3G APOE APOL3 ARCN1 ARFGAP3 ARFIP1 ARHGAP27 ARHGEF10L ARHGEF11 ARHGEF17 ARHGEF2 ARID1A ARL4D ARNT2 ART3 AS3MT ASGR1 ATF4 ATF5 ATG7 ATP1A2 ATP7A ATR ATXN2 ATXN7 AURKAIP1 B3GAT2 B4GALT7 BACE2 BAX BBOX1 BCL10 BCL2 BCL2A1 BCL2L1 BCL3 BIRC5 BLVRA BLZF1 BMAL1 BMI1 BMP4 BMP6 BNIP3 BPHL BRAF BRCA1 BRS3 BST2 BTG2 BTG4 BUB1 BUB1B BUD31 C2 C5 C5AR1 CACNA1C CACNA2D1 CACNB4 CALCA CASP14 CBLB CCDC88A CCDC88C CCL11 CCL17 CCL2 CCL27 CCL3 CCL5 CCNA2 CCND1 CCND3 CCR3 CD24 CD276 CD4 CD74 CDC25B CDC27 CDC42BPA CDC42EP5 CDH13 CDK13 CDK7 CDKN1A CDKN2A CDKN2D CDT1 CEBPG CHD1 CHML CHRNA4 CHRNA6 CHST11 CLCF1 CLDN9 CLIC4 CLOCK CNKSR1 COL10A1 CORT CPA2 CPLX1 CREBZF CRIPTO CSGALNACT2 CSNK2A2 CTNS CUL1 CXCL8 CXCR4 CYCS CYP11B2 CYP19A1 DBNL DDAH1 DDB2 DDX20 DERL1 DLC1 DNAJC7 DPH1 DPM1 DPM2 DUSP6 DYNLRB1 EBI3 EDARADD EGFR EGLN1 EHMT1 EID1 EIF2B1 EIF2B2 EIF2B5 EIF2S3 EIF3F EIF4B ELF1 ELF4 EMP1 EPGN ERAP1 ERCC2 ERCC3 EREG EVC EYA2 F8 F9 FAF1 FASLG FBXL4 FDXR FEN1 FGR FHIT FKBP1A FOSL1 FOXO4 FYB1 GALR2 GAP43 GCLM GDNF GEMIN6 GEMIN7 GGCX GHSR GLI1 GLI2 GLP1R GLRX2 GNAQ GOT1 GRM4 GRM6 GSTA1 GSTZ1 GTPBP4 GUK1 HAO2 HCLS1 HDAC4 HDAC5 HDAC7 HDAC8 HIPK2 HMGA1 HNRNPH3 HS3ST5 HSD17B6 HSD3B1 ID3 IFNK IFNLR1 IGFBP3 IL10 IL17F IL18 IL2 IL22RA2 IL27 IL31RA IL5 IL6 IL7 IL9 ING5 INHBA INO80 INS IP6K2 ITCH ITGB2 KAT8 KATNB1 KCNA1 KCNAB1 KCNF1 KCNK5 KIF1C KMT2A KPNA6 KPNB1 LAMB1 LEFTY1 LNPEP LST1 LYN LYVE1 MAD2L2 MAP1S MAP3K10 MAP3K11 MAP3K13 MAP3K4 MAPK12 MAPRE1 MBL2 MCM3AP MDFIC MED13 MED26 MED30 MGP MID1IP1 MPO MSH5 MTCH1 MTIF3 MTX2 MYH11 MYL6 MYO3A NAE1 NBN NDUFA13 NEFL NF1 NLRC4 NLRP12 NNT NPC2 NRP2 NTNG2 NUSAP1 OPN1SW PAICS PAIP2B PCDHB14 PCDHB9 PCSK9 PCYT1B PDCD6 PDIA2 PDLIM7 PDS5B PEG10 PF4 PFKM PGLYRP3 PI4KA PICK1 PIGB PIGF PIGH PIGS PIGU PIGV PMAIP1 PMCH PPARG PPM1D PPP1CA PPT1 PRC1 PRDX3 PRG3 PRKACG PRKN PRMT2 PTPRC PTS PYCARD PYDC1 PYGB RAC1 RAD51D RAE1 RALBP1 RARRES2 RELA RGS5 RINT1 RNF139 RNF144B RNF7 RPN1 RPS6KA5 RTN4 SAG SART1 SCG5 SCN5A SCP2 SERGEF SERPINF1 SET SFTPD SGSH SHH SLC1A3 SLC25A12 SLC29A1 SLC34A2 SLC39A1 SLC43A1 SLC8A1 SLU7 SMAD4 SMARCE1 SMPD3 SMS SNAP29 SNCAIP SOCS1 SOCS5 SOD1 SORBS1 SPHK1 STAB1 STIM1 STIM2 STRADB SUPT4H1 SYT1 TBX3 TGFB1 TGFB2 TIE1 TLR6 TLR8 TNF TONSL TP63 TRIP6 TSPO UBB UBE2N UNC119 UPF2 UROS USP39 VAPB VTI1A WASF3 XRCC4 YWHAH ZAP70 ZWINT
Column: pone.0123047.s004.xlsx-Table_S3_C5_BP_trt_5_-_trt_0-Unnamed_30
Caption: Romer Biological Process gene set analysis comparing 5 mg/kg morphine (trt5) to control (trt0).(XLSX)  Click here for additional data file

Genes (411): ABCF2 ADIPOR2 ADRA2C AGO1 AGPAT2 AGTR1 AHSG AIFM1 AIFM2 AKR1C1 ALAS2 ALB ALDH5A1 ALDOA ALG12 ALG2 ALOX15 ALX1 AMOT ANG ANGPTL3 ANGPTL4 ANOS1 ANXA1 APAF1 APH1A APLNR APOA1 APOA2 APOA4 APOA5 APOE APOL3 AR ARFGAP3 ARFIP1 ARHGDIA ARHGEF11 ARHGEF2 ARID4A ARL4D ARSB ARTN ATF4 ATF5 ATF6 ATG3 ATP1A3 ATP5IF1 ATP6V0A4 ATP6V1H ATP7A ATP7B ATRIP AXIN1 AZU1 B3GNT8 BAAT BACE1 BAIAP3 BAX BBC3 BCAT1 BCL2A1 BCL2L1 BCL2L10 BCL3 BCL6 BCS1L BIRC6 BLNK BMAL1 BMP2 BMPR1A BMPR2 BNIP1 BPTF BRCA2 BRSK1 BUB1B BUD31 C3AR1 C5AR1 CACNB3 CALCA CALCB CALCR CAMKK2 CAPG CARD8 CASR CCL11 CCL18 CCL19 CCL23 CCL28 CCL3 CCL5 CCL8 CCNA1 CCNA2 CCND1 CCND2 CCNE2 CCNO CCT6B CD28 CD37 CD74 CD9 CDC42BPB CDC7 CDCA5 CDH13 CDH5 CDKN1B CDKN1C CDKN2AIP CDKN2B CEBPG CECR2 CEL CENPF CEP290 CFP CHD2 CHRM2 CHRNA5 CHRNB1 CHST12 CIAO3 CITED2 CLRN1 CNTN4 COL11A1 COL4A4 CPLX2 CPT1A CREB5 CRHR1 CRKL CUL2 CX3CL1 CXCL8 CYCS CYP19A1 CYP39A1 DAXX DAZAP1 DCLK1 DDAH2 DDX23 DERL2 DIABLO DPM2 DPM3 DUSP10 DUSP8 DYRK2 EBI3 ECPAS EEF1D EGF EIF2B1 EIF2B2 EIF2B5 EIF3A EIF3G EIF4G2 ELANE ELF4 ENO1 EP300 EPGN ERBB2 ERCC1 ERCC2 ERCC3 ERO1A F2 F9 FANCG FBXO22 FECH FGD1 FHL3 FIGNL1 FKBP1A FLI1 FLNA FOSL1 FOXC2 FOXO4 FOXP3 FST FXN GADD45A GAGE1 GEMIN7 GEMIN8 GHRH GHRL GLCE GLI2 GLI3 GNA12 GNA15 GNAS GOT2 GP1BA GPX1 GTF2H2 HDAC5 HDAC7 HDAC8 HEXIM1 HGD HIPK3 HMGB2 HPGD HPRT1 HS3ST6 HSD17B11 HTR3A IFNK IFNL1 IGF2 IKBKB IKBKG IL10 IL18 IL21 IL4 IL5 IL6 IL9 INHA INHBA INHBB IP6K3 ITGB2 IVNS1ABP KAT2A KCNA10 KCNAB3 KCNG2 KIF11 KNG1 KPNB1 KRT1 KRT18 KRT19 KYAT1 LATS2 LDB1 LDLRAP1 LEFTY2 LRRC4C LYN MAP3K11 MAP3K2 MAP3K3 MAP3K5 MAPT MBNL1 MCM3AP MDFI MDFIC MDGA1 ME1 MED14 MED27 MED4 MNX1 MSH6 MSRA MTRF1 MUC20 MYH6 MYL6B NANOG NBN NCK1 NCR1 NDUFS4 NEU3 NF1 NF2 NLRC4 NLRP12 NRXN1 OPA1 OPHN1 OPN4 OPRK1 OSTF1 OVGP1 OXA1L PAIP2 PAK2 PAM PCDHB16 PCNP PCYT2 PGD PGLYRP4 PI4KB PIGC PIGG PIGK PIGT PIGV PIGY PLOD1 PMF1 POU4F1 PPARA PPARG PPARGC1A PPM1G PPOX PPP2CA PRKCA PRKCQ PRLR PRMT5 PTEN PYCR1 QDPR RAC1 RAC3 RAD21 RAD52 RAN RASGRP4 RDH11 RELA REV1 RGS9 RNF14 RNF144B RNF217 SART1 SERPINE1 SET SFN SFTPD SHH SHROOM3 SIGIRR SIRT2 SLA2 SLC1A4 SLC25A13 SLC29A2 SLC34A3 SLC40A1 SLC6A7 SLIT2 SMAD3 SMG1 SMPD4 SNCAIP SNRPD1 SOCS2 SOD1 SORBS3 SPACA3 SPHK1 SPRR2A SREBF1 SRGN SRI ST8SIA2 STAB2 STAP1 STX5 SUPT16H SUV39H2 SYN3 SYTL4 TAB1 TBX5 TGFA TGFB1 THY1 TIPIN TKTL1 TLR7 TLR8 TNFRSF1A TNFSF13 TNFSF14 TOP1 TOPORS TRAPPC10 TRIM15 TRPC1 TRPC3 TSSK4 TTN UBE2V2 UHMK1 UNC5C UTS2 VWF WASL XRCC6 XRN2 YBX3 YKT6
Column: pone.0123047.s004.xlsx-Table_S3_C5_BP_trt_5_-_trt_0-Unnamed_31
Caption: Romer Biological Process gene set analysis comparing 5 mg/kg morphine (trt5) to control (trt0).(XLSX)  Click here for additional data file

Genes (400): ABCG1 ADGRB1 ADM ADRB1 AGO1 AGXT AIFM1 AIFM2 AIFM3 AKR1C2 ALAS2 ALDH18A1 ALG2 ALG5 ALOX12 ALOX5AP AMIGO1 AMOT ANGPTL3 ANGPTL4 ANXA1 ANXA4 AP3D1 APBB1 APC APOA1 APOA2 APOA4 APOA5 APOE APOL3 ARAP1 AREG ARFIP1 ARHGDIA ARHGEF2 ARID1A ARID5A ARL4D ARPC1A ASNS ATF4 ATF5 ATF6 ATF7 ATG4A ATN1 ATOX1 ATP1A4 ATP23 ATP6V1B1 ATP8A2 AURKA AVPR1A AZU1 B3GALNT1 B4GALNT1 BACE2 BAX BBOX1 BCKDHA BCL10 BCL2L1 BCL2L10 BCL2L11 BCL2L2 BEST1 BMP4 BMP6 BMPR1B BNC1 BNIP1 BNIP3 BOLL BRCA1 BRCC3 BRSK2 C2 C3AR1 C5AR1 CACNB4 CADM1 CALCB CALCRL CALR CANT1 CASP8AP2 CBY1 CCL13 CCL19 CCL22 CCL3 CCL3L3 CCL4 CCL8 CCNA2 CCND2 CCND3 CCNG1 CCS CD1D CD28 CD2AP CD3E CD40LG CDC16 CDC37 CDC42BPG CDH13 CDK13 CDK5R1 CDK6 CDKN1C CDKN2A CDKN2AIP CDKN2B CDKN2C CDO1 CDY1 CELA3A CENPE CEP250 CHD3 CHIA CHMP1A CHRM5 CHRNA6 CHRNA7 CHRNB3 CHST13 CIDEA CLCF1 CLN3 CLOCK CNGA1 COL12A1 CPT1B CREBBP CRHR2 CTCF CUL3 CX3CL1 CXCL8 CYP39A1 CYP7B1 DAZL DBNL DCBLD2 DCX DDO DDX39A DERL1 DFFA DOP1A DPM3 DUSP16 DUSP9 EDNRA EEF1A1 EGFR EIF2B2 EIF2B3 EIF2S3 EIF3B EIF3H EIF4G3 ELK1 EPC1 EPS15 ERC1 ERCC2 ERCC3 ERCC4 EREG ERP29 EVPL EXT1 FAM107A FBXO7 FGD2 FGF2 FKTN FLNA FOXN3 FOXO4 FOXP3 FPGS FTCD FUT1 FYB1 FYN GAGE8 GAS1 GEMIN8 GGCX GHRL GJA1 GLI2 GLIS1 GLMN GLRX2 GLUD2 GNAQ GP9 GPR3 GRK1 GRSF1 GSK3B GSTZ1 GYS2 HDAC7 HDAC9 HELLS HEXIM2 HPD HSD17B14 HTATSF1 IFNL1 IGF1 IKBKG IL12A IL17F IL27 IL3 IL4 IL6 IL7 INHA INHBA INS IP6K2 IRF4 ITLN1 JMY KAT5 KCNA2 KCNB2 KCNH1 KCNIP2 KHSRP KIF13B KNG1 LAMTOR5 LAT2 LATS1 LCAT LDLR LMAN1 LST1 LTBP2 LYN MADD MAP3K2 MAP3K4 MAP3K6 MAP3K9 MAPT MCM3AP MDFI MDM2 ME1 MED16 MED30 MED7 MID1IP1 MLYCD MRTFB MS4A2 MUTYH MXI1 MYH7 MYO16 MYOD1 NASP NCK2 NDUFA12 NDUFS5 NEK11 NEK2 NF2 NFAM1 NFAT5 NLRP2 NLRP3 NRG1 NRP1 NRXN3 OPRK1 OSTF1 OTX2 OXTR PAIP2 PAIP2B PAK1 PCDHB2 PDC PDCD4 PDHB PEMT PGLS PICALM PICK1 PIF1 PIGA PIGF PIGH PIGO PIGU PIGY PIGZ PLA2G15 PLOD2 POLE PPARD PPIA PPM1M PPP1R9B PPP2CB PRG3 PRM1 PRMT7 PSEN1 PSMC5 PTH PTK2B PTPA PTPRC PYCARD PYY RAD50 RAD54B RCC1 RDH12 RHOT1 RIC8B RNF144B RNF217 RPAIN RTN4 RUNX2 S100A7 SAE1 SFTPD SIRPG SIRT2 SLC1A5 SLC25A15 SLC35B2 SLC4A1 SLC5A7 SLC7A10 SLC8A1 SMAD1 SMG5 SNAP25 SNCAIP SNRPD2 SOCS3 SOCS5 SOD1 SPHK1 SPINK5 SPRR2B SPTA1 SST ST8SIA3 STAT1 STX11 SULT1B1 SUN2 SUV39H2 SYCP3 SYT1 TAOK2 TFCP2L1 TGFB2 THBS4 TKTL1 TLR3 TLR8 TMEM8B TNF TNFSF13 TONSL TP53 TRAF2 TREH TRIAP1 TRIP6 TRPC3 TSC1 UBB UBE2N UNC119 VAMP3 WIPF1 XRN2 ZFP36 ZFYVE16 ZNF675
Column: pone.0123047.s004.xlsx-Table_S3_C5_BP_trt_5_-_trt_0-Unnamed_32
Caption: Romer Biological Process gene set analysis comparing 5 mg/kg morphine (trt5) to control (trt0).(XLSX)  Click here for additional data file

Genes (383): ABCG2 ADRB2 AGPAT1 AIFM3 AIMP1 AKR1C3 AKTIP ALDH3A2 ALDH9A1 ALG5 ALG6 ALOX15B AMFR AMPH AMTN ANGPTL4 ANOS1 ANXA1 ANXA4 ANXA5 APBB1 APBB2 APEX1 APOA5 APOC3 APOE APPBP2 ARAP3 ARG1 ARID1A ARID4A ARID5B ARL4D ARPC4 ASH1L ASNS ATF5 ATF6 ATF7 ATF7IP ATG4A ATG4B ATP2B2 ATP2C1 ATP5IF1 ATP7B AURKC AVEN AVPR1B AVPR2 B3GALT2 B4GALNT2 BABAM2 BAIAP2 BCAT1 BCKDHB BCL10 BCL2L10 BCL2L2 BCL3 BCS1L BET1 BLMH BMP6 BMX BNIP2 BNIP3L BNIPL BPTF BRD7 BRF1 BSN BTK C3AR1 C5AR1 CACNA1A CACNA1H CALR CAMKK2 CARD10 CARD8 CASP9 CASR CBLB CCL2 CCL20 CCL4 CCL5 CCL8 CCNA2 CCND3 CCNK CCNO CCP110 CD164 CD209 CD24 CD276 CD3E CD40LG CDA CDC123 CDC23 CDC42EP2 CDC45 CDH1 CDH13 CDK13 CDKN2A CDKN2B CDKN2D CDSN CDY2B CEBPA CELA3B CEP57 CETN1 CHD4 CHIT1 CHRNB1 CHRNB4 CHST14 CIDEA CIRSR CLASP1 CLN6 CNGA3 CNR1 COG2 COL13A1 COL18A1 COL4A3 COLQ CREB5 CROT CRTC1 CUL4A CUX1 CXCL8 CXCR2 CYP3A5 DDX25 DDX54 DEGS1 DERL2 DFFB DLX2 DOP1B DRD1 DUSP2 EDN2 EDNRB EEF2K EGFR EIF2B3 EIF2B4 EIF3A EIF3C EIF3I EIF4H ELL3 ELMO1 ENPP7 EPS8 ERCC3 EREG ERP44 ESPL1 EVPL EXT2 F2R FABP5 FAH FGD4 FLNA FOSB FOXL2 FOXP3 FPR1 FZR1 GABARAP GAS7 GCLC GJA1 GLIS3 GLMN GML GMPS GNA12 GNLY GOLT1B GP1BA GPX1 GPX4 GRM5 GRM6 GRSF1 GSK3B HDAC4 HDAC9 HGD HIRIP3 HMGB1 HNF4A HNRNPA0 HNRNPA1 HNRNPUL1 HSD17B6 HTATIP2 ICOSLG IDO1 IFI16 IGHMBP2 IL12A IL12B IL2 IL20 IL31RA IL4 INHA INHBA INHBB JAG2 KAT6A KCNA3 KCNC1 KCNH2 KCNMB4 KIF1A KLK8 KRT1 LATS2 LGALS13 LMAN2L LSM1 LTB LYN MAFA MAFB MALT1 MAP1S MAP3K10 MAP3K13 MAP3K20 MAP3K5 MAP3K7 MAP3K9 MAPK15 MDFI MDM4 MED17 MED4 MEP1A MOCOS MXI1 MYEF2 MYH9 MYOZ1 NAT8 NBN NCK1 NCKIPSD NCOA6 NDUFA6 NDUFS1 NDUFS7 NEBL NEK6 NHERF4 NLRC3 NLRP3 NOD1 NPHP1 NRP2 NSD3 NTNG1 P2RY11 PAIP2B PAK2 PARD3 PARVG PAX5 PCBP4 PCDHB3 PDE6B PGS1 PIF1 PIGB PIGG PIGK PIGS PIGV PIGZ PIK3C2A PLA2G4B PMAIP1 PML POFUT3 POLH PPARD PPARGC1A PPIA PPP1CA PPP2R1A PPP6C PPT1 PRM2 PRMT8 PRPS1 PSAP PSEN2 PSMD14 PTPRC PXN RAD51 RAD54L RASGRP4 RELA RETSAT RHOH RHOT2 RIPK3 RNF19A RNF217 RSF1 RUNX2 SAE1 SCARA3 SET SIRT1 SIT1 SLA2 SLC11A1 SLC1A6 SLC25A22 SLC4A11 SLC7A5 SLN SMAD2 SMG1 SMG6 SMURF1 SNAPIN SNW1 SOCS1 SOCS6 SOX15 SPARC SPINK5 SPR SPTLC1 SSTR1 ST8SIA4 STAB1 STUB1 STX6 SYCP3 TAF6L TBX3 TBX5 TGFB2 THY1 TLK1 TLR6 TLR9 TMED10 TNFSF15 TNNT2 TP73 TRAF2 TRAF6 TREH TRIP6 TRPC4 TSC1 TSSK4 UBE2N UBE2V1 UBR3 VANGL2 VTI1B VWC2 ZAP70
Column: pone.0123047.s004.xlsx-Table_S3_C5_BP_trt_5_-_trt_0-Unnamed_33
Caption: Romer Biological Process gene set analysis comparing 5 mg/kg morphine (trt5) to control (trt0).(XLSX)  Click here for additional data file

Genes (389): ACHE ACTR1A ADRB3 AGPAT2 AKAP11 AKR1C1 AKR1C4 AKTIP ALDH5A1 ALG1 ALG6 ALG8 ALOX12 ALS2 ANG ANKH ANXA4 ANXA5 AOC2 APAF1 APH1A APOA1 APOA2 APOC2 APOE APPBP2 ARCN1 ARF6 ARG1 ARID4A ARID5A ARIH1 ARPC5 ARPP19 ASIP ATF6 ATF7 ATF7IP ATG4A ATG4B ATG4C ATOH1 ATP6V1B1 ATXN10 AVEN AVPR2 B3GALT4 B4GALT1 B4GALT7 BACE2 BAG1 BAK1 BAX BCCIP BCKDHA BCKDK BCL10 BCL2 BCL2L2 BCL3 BCL6 BECN1 BET1L BLNK BMAL1 BMP1 BMP4 BMP7 BNIP3 BOLL BRAF BRCA1 BRD8 BRSK1 BST1 C4BPB C5AR1 CACNA1A CACNA1C CAMK1 CAP1 CAPZA1 CARD8 CARD9 CASR CBL CCKAR CCKBR CCL18 CCL20 CCL21 CCL5 CCL7 CCND1 CCNT1 CCS CD24 CD276 CD28 CD33 CD40 CD47 CD81 CDC16 CDC25B CDC42 CDC42EP5 CDC45 CDC6 CDK2 CDKN2B CDKN2C CDKN2D CDSN CDYL CENPE CEP57 CFL1 CFLAR CFP CHFR CHRNA7 CHRNB3 CHRNE CHST1 CHST15 CIAO1 CIDEA CKLF CLASP2 CNGB1 CNR2 COG3 COL11A1 COL19A1 COL4A2 COL4A4 COMMD7 COX17 CREBBP CREBZF CRIPTO CTCF CUL5 CYCS CYP2J2 CYP46A1 DARS1 DAXX DAZ1 DEAF1 DFFA DGAT2 DGCR8 DLC1 DMBX1 DOCK2 DRD2 DUSP22 EDEM1 EGF EIF1 EIF2B4 EIF2B5 EIF3B EIF3C EIF3D EIF3J EIF5 EPAS1 ERBB2 ERCC4 ERGIC1 ERN1 ETNK1 EZH2 FABP5 FADD FARP2 FARS2 FBXO5 FGD5 FGF7 FKBP4 FOXD3 FOXP3 FUT2 FUT8 GAA GCLM GHRL GLI3 GLMN GNAQ GOLT1B GP1BA GP9 GPHRA GRHPR GRM8 GSPT1 GSTA1 GTF2H1 GTF2H2 HDAC5 HELLS HLA-G HMGA1 HNRNPR HOMER1 HPD HS3ST5 HTATIP2 HUS1 IFI16 IFI44 IFNG IFNW1 IL10 IL12B IL17F IL18 IL22RA2 IL5 IL7 INHBA INHBB IRF4 ITCH ITGA2 ITLN1 IVL KAT6B KAT7 KCNA4 KCNC3 KCNH3 KCNIP2 KIF1B KLF10 LAMB1 LCK LIF LPCAT1 LSM4 LYN MALT1 MAP3K11 MAP3K6 MAP3K7 MAP4K1 MAPT MAST2 MCCC2 MDFI ME1 MED23 MED7 MEP1B METAP2 MIA3 MMP9 MOCS2 MON2 MTOR MXI1 MYF5 NCK2 NCKIPSD NCOA6 NDC1 NDUFA13 NDUFB4 NDUFS4 NDUFS8 NEU3 NEXN NF1 NF2 NHERF4 NLRP3 NOD2 NOTCH1 NPHS1 NPM2 NRTN NSD3 NT5C NTNG2 NUCLEOLIN PARD6B PCDHB4 PCSK9 PDCD1 PEG10 PGLYRP1 PI4K2A PIGC PIGH PIGO PIGT PIGY PKD1 PLA2G4C PMAIP1 PML PPARGC1A PPP2CA PPP2R2A PPT1 PRG3 PRLHR PTHLH PTPA PTPRC PYGB RABEPK RAD51B RCC1 REC8 RNF11 RPS19 RRAGA RSF1 SAE1 SART1 SCG5 SCO1 SENP7 SERPINB13 SIGIRR SIRT4 SLA2 SLC1A7 SLC25A10 SLC27A4 SLC38A3 SLC4A2 SLC7A8 SMAD3 SMAD5 SMARCB1 SMC1A SMG1 SMG5 SMG7 SNCAIP SOCS5 SPACA3 SPARC SPRR2D SRD5A2 SRGN SRPK2 SST SSTR2 ST6GALNAC6 STAMBP STAT1 STIM1 STT3A STUB1 SULT1A2 SULT1B1 TERF2 TLK2 TLR8 TNF TNFRSF8 TNFSF12 TNNT2 TNP1 TP53 TPD52 TPM1 TRAF2 TRAF6 TRPC5 TSPO TST TWIST2 UBE2N UHMK1 VAMP3 VCL WFDC12 YKT6 YWHAH ZAP70
Column: pone.0123047.s004.xlsx-Table_S3_C5_BP_trt_5_-_trt_0-Unnamed_34
Caption: Romer Biological Process gene set analysis comparing 5 mg/kg morphine (trt5) to control (trt0).(XLSX)  Click here for additional data file

Genes (375): ACTR1A ADGRB1 ADORA1 AFAP1L2 AKAP7 AKR1C2 AKR1D1 ALG12 ALG8 ALK ALOX12 ALOX15B AMIGO1 ANGPTL3 ANGPTL7 ANXA1 ANXA5 APAF1 APBA1 APBB1 API5 APOA2 ARAP1 ARCN1 ARFGAP3 ARFIP2 ARHGEF11 ARID5A ARID5B ARIH1 ARPP19 ASH1L ASL ATF4 ATF7 ATF7IP ATG4B ATG4C ATG4D ATP2C1 ATP7A ATP8B1 ATRX ATXN3 AZU1 B3GALT5 B4GALT7 BAG1 BAG4 BAIAP3 BAX BCAR3 BCKDHB BCL10 BCL3 BCLAF1 BCR BECN1 BFAR BIRC5 BMP15 BMP6 BNIP3L BOLL BRCA2 BRD7 BRF1 BRIP1 BRSK1 BST2 BTG2 BTRC C2 C5 CABP4 CACNA1C CADPS CALCA CAMK2A CAP2 CAPZA2 CARD9 CASP1 CCDC88A CCKAR CCKBR CCL19 CCL21 CCL22 CCL8 CCND2 CCNT2 CD28 CD3G CD74 CD79A CD80 CD9 CDC16 CDC23 CDC25C CDC45 CDC6 CDK2 CDK4 CDKN2A CDKN2C CDKN2D CDO1 CEBPG CELSR1 CEP57 CETN1 CFL1 CHIA CHMP1A CHRNB1 CHRNB4 CHST15 CHST2 CIAO3 CITED1 CITED2 CNGB3 CNP COG2 COG7 COL13A1 COL1A2 COL4A3 COL4A4 CORT CRAT CREBZF CRIPTO CRTC1 CXCL12 CXCL8 CYP4A11 CYP7B1 DAZL DCBLD2 DCT DEDD DEDD2 DFFB DGKE DHRS2 DHX15 DNER DPYSL5 DRD5 DUSP4 DYRK1B EGFR EGLN2 EIF1AX EIF2B5 EIF3C EIF3D EIF3E EIF4A2 EIF5A ENO1 EPC1 ERBIN ERCC5 ERGIC2 F2 FADS1 FAF1 FARP2 FGD1 FGD6 FGF7 FKBP5 FLOT2 FOXN3 FPGS FUT4 GABBR1 GALNT5 GAPDHS GATA6 GHSR GLRX2 GNG3 GP1BA GPAT4 GPHRA GPI GSK3B GTPBP4 GUK1 H1-7 HCCS HCLS1 HDAC4 HDAC7 HIF1A HMGA2 HMOX1 HNRNPA0 HRH1 HS3ST3B1 HSBP1 ICOSLG IDO1 IFNA17 IFNK IFNL1 IKBIP IL10 IL12B IL17F IL18 IL20 IL21 IL36R INHBB INS IP6K2 IPO5 IQCB1 ITGA2 ITGB2 ITGB3 KAT8 KATNB1 KCNA5 KCNC4 KCNH4 KCNMB4 KCTD13 KHDRBS1 KIF23 KLK8 KNTC1 KRT1 LDB1 LEFTY1 LPL LSM6 LTB MAP3K2 MAP3K7 MAP3K9 MAP4K2 MAPK8 MBL2 MDFIC ME1 MED24 MEX3B MLNR MMP9 MTHFD2 MYF6 MYH9 MYO6 NAPA NCKIPSD NCOA6 NDUFS2 NDUFS3 NDUFS4 NEBL NEDD8 NF1 NF2 NFKBIE NKX2-6 NLRP12 NOD2 NPHS2 NRCAM NRDC NRXN1 NSD3 NT5M NUSAP1 OPA1 OPHN1 ORC1 PAX2 PCDHB5 PDIA4 PEX14 PGLYRP2 PI4KA PIGF PIGK PIGS PIGU PIGZ PKD2 PLA2G15 PNPLA3 POU2AF1 PPP2CB PPP2R3A PRG3 PRKCG PRLR PYDC1 PYGM RAC1 RAD1 RAD51C RIOK3 RNF144B RSF1 SAMD4A SET SFTPD SHH SIRT5 SKP2 SLA2 SLC22A12 SLC22A6 SLC3A1 SLC7A9 SLCO1A2 SLCO2A1 SMAD2 SMAD3 SMAD4 SMC1A SMC3 SMG1 SMG6 SMURF1 SOD1 SPINK5 SPN SPRR2E SREBF1 SRGN SRSF1 SSTR3 ST8SIA1 STAT1 STATH STC1 STIM2 STK4 STRADA STT3B STX1A TAF2 TARBP2 TBX3 TBXT TERF2IP TGFB1 TGFB2 THY1 TKTL1 TNK2 TNNI3 TNP1 TRAF2 TRAF6 TRPM2 TSSK4 TYR UBE2V1 UBE4B UGT1A1 USH2A UXT VAPA VCP ZAP70
Column: pone.0123047.s004.xlsx-Table_S3_C5_BP_trt_5_-_trt_0-Unnamed_35
Caption: Romer Biological Process gene set analysis comparing 5 mg/kg morphine (trt5) to control (trt0).(XLSX)  Click here for additional data file

Genes (365): ADORA1 ADORA2A AGER AGPS AKR1C3 AKT1 ALDH5A1 ALG2 ALK ALOX12B ALOX15B AMFR AMIGO1 AMIGO2 ANGPTL4 ANXA1 ANXA4 APBB1 APBB2 API5 APOA4 APOA5 APOC2 APOE ARFGAP3 ARFGEF1 ARHGAP10 ARHGAP27 ARID5B ARNT2 ASH2L ASL ASMT ASPA ATF7IP ATG4C ATG4D ATP2C1 ATP7B ATP8B1 ATRX AVIL AVP AVPR1A B3GALT6 BAAT BACE2 BAG4 BAK1 BAP1 BATF3 BAX BCAR1 BCKDK BCL10 BCL2 BECN1 BET1 BFAR BICD1 BID BIRC3 BLNK BMP2 BMP4 BMP7 BMPR1B BPTF BRAF BRD8 BRS3 BRSK2 BTC BTF3 C1QBP C2 C3AR1 CACNA1B CALCA CALCB CAMK2B CAPZA1 CARTPT CASP8 CBL CCDC88C CCKAR CCKBR CCL1 CCL11 CCL2 CCL22 CCL23 CCND3 CCR2 CD14 CD1D CD24 CD74 CD80 CD81 CD9 CDC23 CDC25B CDC27 CDC6 CDH13 CDK2AP1 CDK6 CDKL2 CDKN1A CDKN2D CDKN3 CELF2 CERCAM CHEK1 CHIA CHIT1 CHRNA7 CHRNE CHST3 CIT CITED2 CLCF1 CLN6 CNKSR1 CNTN4 COCH COG3 COG7 COL17A1 COL2A1 COL5A3 COX17 CRHR1 CRK CROT CTCF CXCL8 CXCR4 CYP4F2 DDAH1 DERL2 DFFA DHCR24 DHX16 DLG1 DMBX1 DMC1 DOLPP1 DRP2 DUSP6 EBI3 ECD EDNRA EGFR EGR1 EIF1B EIF3D EIF3E EIF3F EIF4B ELANE EPGN ERBB3 ERCC1 ERCC2 ERCC6 ERGIC3 F2R FAM107A FASLG FEZ1 FGD2 FKBP6 FLOT2 FOXN1 FOXP3 FUT5 GABBR2 GAD1 GBA2 GBGT1 GCK GLMN GLYAT GP9 GPS1 HDAC1 HDAC5 HDAC9 HMGB1 HMOX1 HNF4A HNRNPR HOMER3 HPRT1 HS3ST5 HSPB1 HTR2B ID1 IFNA4 IFNLR1 IGFBP3 IKBKG IL12A IL12B IL18 IL2 IL27 IL3 IL4 ING4 INS IRF2 ITGB3 ITLN1 JAG2 KCNA6 KCND3 KCNIP2 KDM4A KHDRBS1 KHSRP KIF2C KIN KNG1 KRT2 LARGE2 LAT2 LDB1 LEFTY2 LIMA1 LIMK1 LMX1B LOXL1 LUC7L3 MAD2L1 MAP3K5 MAP4K1 MAP4K3 MAST2 MBL2 MC1R MCCC2 MED26 MIPEP MUC2 MYH11 MYH9 NAPG NCOA6 NDUFA13 NDUFS8 NEXN NF1 NF2 NFAM1 NFKBIE NFKBIL1 NKX2-2 NLRP12 NNT NOTCH4 NPLOC4 NPM1 NPPB NRP1 NRXN3 NUDT4 OPRK1 ORC2 OSGIN1 OTX2 PCBP4 PCDHB6 PCYT1B PGLYRP3 PI4KB PIGG PIGO PIGT PIGV PIK3C2A PLA2G4B PLCE1 PMAIP1 POU2F2 POU4F1 PPARA PPARGC1A PPFIA1 PPP2R1A PPP2R3B PPY PRG3 PSG1 RAD17 RAD51 RAD51D RAMP2 RASA1 RB1 RELA RNF217 SDHA SFTPD SIGIRR SIRPG SIRT1 SLC22A6 SLC25A1 SLC3A2 SLC50A1 SLCO1B1 SMAD3 SMAD4 SMARCE1 SMC1A SMC3 SMG7 SMURF1 SPDYA SPINK5 SPN SPRR2F SRSF10 SST ST8SIA3 STAB1 STAT1 STAT2 STATH STC2 STK4 STMN1 STRADB STUB1 STX12 SVIL SYN3 TAF1 TAF5 TBX3 TGFB1 TGFB2 THY1 TM4SF4 TNFRSF25 TNIP1 TNK2 TOP2A TPP1 TRAF6 TRAF7 TRIP6 TRPC1 TRPV5 TYR UBE2N UGDH UROS VPS4B YBX3 ZBTB16
Column: pone.0123047.s004.xlsx-Table_S3_C5_BP_trt_5_-_trt_0-Unnamed_36
Caption: Romer Biological Process gene set analysis comparing 5 mg/kg morphine (trt5) to control (trt0).(XLSX)  Click here for additional data file

Paper: PMC4386824 (part 20 of 41)
